Source: Rummagene, which extracts columns of genes from supplementary tables. Genes are given as human symbols even where the study used another organism, and not in the table's order.

Genes (7): ACTB ESR1 GAPDH PLA2G4A PTGS2 SDHA SUZ12
Column: 12958_2016_Article_156.nxml--Unnamed_0
Caption: promoter regions. Interestingly, miR-106a was 3x enriched for IRF-6 in its promoter region (Table **4**)  IRF enrichment in promoter regions for ESR1, PR, PTGS2, PLA2G4A and MIR106APLA2G4APRPTGS2ESR1MIR106A

Paper: PMC4835850
